Paper: PMC5353859
Gene lists read by software from the paper's tables and supplementary files (Rummagene). Names were converted to human gene symbols, whatever the organism studied; row order is not kept.

Column: 12918_2017_414_MOESM1_ESM.xlsx-Suppl_Table_S1-Symbol
Genes (602): ACAT1 AIF1 AKT1S1 ALG2 AMFR ANKRD27 APAF1 APEH ARCN1 ARF1 ARF3 ARF4 ARF5 ARF6 ARFGAP1 ARFGAP2 ARFGAP3 ARFGEF1 ARFGEF2 ATF1 ATF2 ATF3 ATF4 ATF5 ATF6 ATF6B ATF7 ATG5 ATG7 ATP2A1 ATP2A2 ATP2A3 ATXN3 AUP1 BAD BAG1 BAG2 BAG3 BAG6 BAK1 BATF BATF2 BATF3 BAX BBC3 BCAP29 BCL2 BCL2A1 BCL2L11 BCL2L2 BDNF BET1 BET1L BICD1 BICD2 BID BIK BLK BMF BNIP1 BOK BTK CANX CAPN1 CAPN10 CAPN11 CAPN12 CAPN13 CAPN2 CAPN3 CAPN5 CAPN6 CAPN7 CAPN8 CAPN9 CAPNS1 CASP12 CASP2 CASP3 CASP4 CASP6 CASP7 CASP8 CASP9 CASQ1 CASQ2 CCND1 CCND2 CCND3 CCNF CDC25A CDC34 CDC42 CDK4 CDK6 CEBPA CEBPB CEBPD CLGN CLPB CLTA CLTB CLTC CNIH1 CNIH3 CNIH4 COG1 COG2 COG3 COG4 COG5 COG6 COG7 COG8 COPA COPB1 COPB2 COPE COPG1 COPG2 COPS2 COPS3 COPS4 COPS5 COPS6 COPS7A COPS7B COPS8 COPZ1 COPZ2 CREB1 CREB3 CREB3L1 CREB3L2 CREB5 CREBBP CREBRF CRTC1 CRTC3 CRYAA CRYAB CUL1 CUL3 CXCL12 CYTH1 CYTH2 DAD1 DAPK3 DBP DDIT3 DDOST DERL1 DERL2 DERL3 DIABLO DNAJA1 DNAJA2 DNAJA3 DNAJA4 DNAJB1 DNAJB12 DNAJB13 DNAJB14 DNAJB2 DNAJB4 DNAJB5 DNAJB6 DNAJB7 DNAJB8 DNAJC14 DNAJC5 DNAJC5B DNAJC5G DNAJC7 DNAJC8 DNAJC9 DRG1 EDEM1 EDEM2 EDEM3 EIF2AK1 EIF2AK3 EIF2B1 EIF4E2 EIF4E3 ERLIN1 ERLIN2 ERO1B ERP27 ERP44 EXOC1 EXOC3L1 EXOC3L4 EXOC6 EXOC6B EXOC8 FAF2 FAS FASLG FBXO2 FBXO6 FKBP11 FKBP14 FKBP15 FKBP1A FKBP1B FKBP3 FKBP4 FKBP5 FKBP6 FKBP8 FKBP9 FMO1 FOS FOSB FOSL1 FOSL2 FOXO1 FOXRED2 FURIN GAB1 GAPVD1 GBF1 GET1 GET3 GET4 GGCX GOSR1 GOSR2 GPS1 GRB2 GSK3B HDAC1 HEY1 HEY2 HLF HM13 HRC HSF1 HSP90AB1 HSP90B1 HSPA13 HSPA1B HSPA1L HSPA4 HSPA8 HSPB1 HSPB8 HSPBP1 HSPE1 HTRA2 IKBKB IKBKE IL2 IL6 INSIG1 INSIG2 IRS1 ISYNA1 ITPR1 ITPR2 ITPR3 JUN JUNB JUND KDELR3 KEAP1 KRTCAP2 LDLR LMAN1 LMAN1L LMAN2 LMAN2L MAF MAF1 MAFA MAFB MAFF MAFG MAFK MAPK1 MAPK14 MAPK3 MARCHF6 MBTPS1 MBTPS2 MCFD2 MCL1 MIA3 MLEC MLST8 MTOR MYD88 NAPB NBR1 NEDD4 NEDD4L NFKB1 NFKB2 NFYA NFYB NFYC NPLOC4 NRF1 NSF OS9 OST4 OSTC OXA1L P4HTM PACS2 PCK2 PCSK1 PCSK1N PCSK2 PCSK4 PCSK5 PCSK7 PCSK9 PDIA2 PDIA6 PDILT PDPK1 PGRMC1 PHLDA1 PIM1 PLOD1 PLOD2 PLOD3 PMAIP1 PPIH PPIL1 PPIL3 PPIL4 PPIL6 PPP1CA PPP1CB PPP1CC PPP1R14A PPP1R14C PPP1R14D PPP1R15A PPP1R3B PPP1R3C PPP5C PRDX4 PREB PRKN PSMA1 PSMA2 PSMA3 PSMA4 PSMA5 PSMA6 PSMA7 PSMB1 PSMB2 PSMB3 PSMB4 PSMB5 PSMB6 PSMB7 PSMC1 PSMC2 PSMC4 PSMC5 PSMC6 PSMD1 PSMD14 PSMD2 PSMD3 PSME1 PSME2 PSME3 PSME4 PTPN11 RAB11A RAB2A RAB2B RAB6A RAB6B RACK1 RAD23A RAD23B RB1 RBX1 RCAN1 RER1 RNF103 RNF121 RNF139 RNF19A RNF5 ROMO1 RPN1 RPN2 RPTOR RYR1 RYR2 RYR3 SAR1B SCD SCN3B SCYL3 SDF2L1 SEC11A SEC11C SEC13 SEC22A SEC22B SEC22C SEC23A SEC23B SEC23IP SEC24B SEC31A SEC31B SEC61A1 SEC61A2 SEC61B SEC61G SEC62 SEC63 SEL1L SELENOF SELENOH SELENOK SELENOM SELENOO SELENOS SELENOT SELP SERINC3 SERP1 SERP2 SIL1 SKP1 SLC35B2 SLC35B3 SNAP23 SNAP25 SNAP29 SNAP47 SNF8 SORCS1 SORCS2 SORCS3 SPC24 SPC25 SPCS2 SREBF2 SRF SRP14 SRP19 SRP54 SRP68 SRP72 SRP9 SSR1 SSR2 SSR3 SSR4 STAT1 STT3A STT3B STUB1 STX11 STX12 STX16 STX17 STX18 STX19 STX1A STX1B STX2 STX3 STX4 STX5 STX6 STX7 STX8 STXBP5 STXBP6 SVIP SYS1 SYVN1 TAOK3 TBP TCP1 THAP12 TIRAP TMED10 TMED3 TMED5 TMED6 TMED8 TMX1 TMX2 TMX3 TMX4 TNFRSF10B TNFRSF1A TNFRSF1B TP53 TPST1 TPST2 TPT1 TRAF2 TRAF6 TRAM1 TRAM1L1 TRAM2 TRAPPC1 TRAPPC10 TRAPPC11 TRAPPC12 TRAPPC13 TRAPPC2L TRAPPC3 TRAPPC3L TRAPPC4 TRAPPC5 TRAPPC6A TRAPPC6B TRAPPC9 TRIB3 TRIM13 TRIM21 TRPV4 TUSC3 TXNDC5 UBA1 UBE2D1 UBE2D2 UBE2D3 UBE2D4 UBE2E1 UBE2E2 UBE2E3 UBE2G1 UBE2G2 UBE2J1 UBE2J2 UBE2K UBE2M UBE2N UBL4A UBQLN1 UBQLN2 UBQLN3 UBQLNL UBR1 UBR2 UBR3 UBR4 UBR5 UBR7 UBXN1 UBXN6 UBXN7 UFD1 UGGT1 UGGT2 ULK1 USE1 USO1 USP14 USP19 VAMP1 VAMP2 VAMP3 VAMP4 VAMP5 VAMP7 VAMP8 VCP VCPIP1 VIPAS39 VKORC1 VKORC1L1 VPS11 VPS16 VPS18 VPS25 VPS28 VPS33A VPS33B VPS36 VPS37A VPS37B VPS37C VPS39 VPS41 VPS9D1 VTI1A VTI1B WFS1 XBP1 XIAP YKT6 YOD1 YY1

Column: 12918_2017_414_MOESM1_ESM.xlsx-Suppl_Table_S2-Symbol
Genes (214): ARCN1 ARF1 ARF3 ARF4 ARF5 ARF6 ARFGAP1 ARFGAP2 ARFGAP3 ARFGEF1 ARFGEF2 BCAP29 BET1 BET1L BICD1 BICD2 BNIP1 CANX CDC42 CLGN CLPB CLTA CLTB CLTC CNIH1 CNIH3 CNIH4 COG1 COG2 COG3 COG4 COG5 COG6 COG7 COG8 COPA COPB1 COPB2 COPE COPG1 COPG2 COPZ1 COPZ2 CYTH1 CYTH2 DAD1 DDOST DNAJC14 ERO1B ERP27 ERP44 EXOC1 EXOC3L1 EXOC3L4 EXOC6 EXOC6B EXOC8 FKBP11 FKBP14 FKBP15 FKBP1A FKBP1B FKBP3 FKBP4 FKBP5 FKBP6 FKBP8 FKBP9 FMO1 FURIN GET3 GET4 GGCX GOSR1 GOSR2 HSP90B1 HSPA4 HSPB8 KDELR3 KRTCAP2 LMAN1 LMAN1L LMAN2 LMAN2L MCFD2 MLEC NAPB NSF OST4 OSTC OXA1L PDIA2 PDIA6 PDILT PGRMC1 PLOD1 PLOD2 PLOD3 PPIH PPIL1 PPIL3 PPIL4 PPIL6 PRDX4 PREB RAB11A RAB2A RAB2B RAB6A RAB6B RER1 RPN1 RPN2 SAR1B SCYL3 SDF2L1 SEC11A SEC11C SEC13 SEC22A SEC22B SEC22C SEC23A SEC23B SEC23IP SEC24B SEC31A SEC31B SEC61A1 SEC61A2 SEC61B SEC61G SEC62 SEC63 SELENOF SERP1 SERP2 SIL1 SNAP23 SNAP25 SNAP29 SNAP47 SORCS1 SORCS2 SORCS3 SPCS2 SRP14 SRP19 SRP54 SRP68 SRP72 SRP9 SSR1 SSR2 SSR3 SSR4 STT3A STT3B STX11 STX12 STX16 STX17 STX18 STX19 STX1A STX1B STX2 STX3 STX4 STX5 STX8 STXBP5 STXBP6 SYS1 TMED10 TMED3 TMED5 TMED6 TMED8 TMX1 TMX2 TMX3 TMX4 TPST1 TPST2 TRAM1 TRAM1L1 TRAM2 TRAPPC1 TRAPPC10 TRAPPC11 TRAPPC12 TRAPPC13 TRAPPC2L TRAPPC3 TRAPPC3L TRAPPC4 TRAPPC5 TRAPPC6A TRAPPC6B TRAPPC9 TUSC3 TXNDC5 UBL4A UGGT1 UGGT2 USE1 USO1 VAMP1 VAMP2 VAMP3 VAMP4 VAMP8 VIPAS39

Column: 12918_2017_414_MOESM1_ESM.xlsx-Suppl_Table_S3-SYMBOL
Genes (569): ACAT1 AIF1 ALG3 AMFR AP3B1 AP3B2 AP3D1 AP3M1 AP3M2 AP3S1 AP3S2 ARCN1 ARF1 ARF3 ARF4 ARF5 ARF6 ARFGAP1 ARFGAP2 ARFGAP3 ARFGEF1 ARFGEF2 ARL1 ATF2 ATF3 ATF4 ATF6 ATF6B ATF7 ATG5 ATG7 ATP2A1 ATP2A2 ATP2A3 ATXN3 AUP1 BAG1 BAG2 BAG3 BAG6 BAK1 BAX BBC3 BCAP29 BCAP31 BCL2 BCL2L11 BCL2L2 BECN1 BET1 BET1L BICD1 BICD2 BIK BLZF1 BNIP1 BOK CABP2 CANX CAPN1 CAPN2 CAPN3 CAPN5 CAPN8 CASP12 CASP3 CASP4 CASP8 CASP9 CASQ1 CASQ2 CCNF CDC42 CEBPA CEBPB CEBPE CEBPG CHUK CKAP4 CLGN CLTA CLTB CLTC COG1 COG2 COG3 COG4 COG5 COG6 COG7 COG8 COPA COPB1 COPB2 COPE COPG1 COPG2 COPZ1 COPZ2 CREB1 CREB3 CREB3L1 CREB3L2 CREB3L3 CREB3L4 CREB5 CREBBP CREBRF CRYAA CRYAB CUL1 CUL3 CYTH1 CYTH3 DAD1 DAPK3 DDIT3 DDOST DERL1 DERL2 DERL3 DNAJA1 DNAJA2 DNAJB1 DNAJB12 DNAJC10 DNAJC14 DNAJC5 DNAJC5B DNAJC5G EDEM1 EDEM2 EDEM3 EIF2A EIF2AK2 EIF2AK3 EIF2AK4 ERGIC1 ERGIC2 ERGIC3 ERLIN1 ERLIN2 ERN1 ERO1A ERO1B ERP27 ERP29 ERP44 EXOC1 EXOC3L1 EXOC3L4 EXOC6 EXOC6B EXOC8 FAF2 FASLG FBXO2 FBXO4 FBXO6 FBXW11 FBXW7 FKBP10 FKBP11 FKBP14 FKBP15 FKBP1A FKBP1B FKBP2 FKBP3 FKBP4 FKBP5 FKBP6 FKBP7 FKBP8 FKBP9 FMO1 FOXO1 FOXRED2 FURIN GET1 GET3 GET4 GGA1 GGA2 GGA3 GGCX GLYAT GOSR1 GOSR2 HERPUD1 HEY1 HEY2 HSP90AA1 HSP90AB1 HSP90B1 HSPA1A HSPA1B HSPA1L HSPA8 HSPBP1 HSPH1 IKBKB IKBKE INSIG1 INSIG2 ISYNA1 ITPR1 ITPR2 ITPR3 JKAMP JUN JUND KDELR3 KEAP1 KRTCAP2 LDLR LMAN1 LMAN1L LMAN2 LMAN2L MAF MAFA MAFB MAFF MAFG MAFK MAP2K4 MAP2K7 MAP3K5 MAPK10 MAPK8 MAPK9 MARCHF6 MBTPS1 MBTPS2 MCFD2 MLEC MTOR MVB12A MVB12B NAPA NAPB NAPG NBR1 NCK1 NCK2 NEDD4 NFE2 NFE2L1 NFE2L3 NFKB1 NFKB2 NFKBIA NFKBIB NFKBIE NFKBIZ NFYA NFYB NFYC NGLY1 NPLOC4 NSF OS9 OST4 OXA1L PCSK9 PDIA2 PDIA4 PDIA5 PDIA6 PDILT PDPK1 PGRMC1 PLOD1 PLOD2 PLOD3 POMT1 POMT2 PPIA PPIB PPIC PPID PPIE PPIF PPIG PPIH PPIL1 PPIL2 PPIL3 PPIL4 PPIL6 PPP1CC PPP1R15A PPP1R15B PPP2CB PPP2R1A PPP2R1B PPP2R2A PPP2R2B PPP2R2D PPP2R5A PPP2R5C PPP2R5E PRDX4 PREB PRKN PSMA1 PSMA2 PSMA3 PSMA4 PSMA5 PSMA6 PSMA7 PSMB1 PSMB2 PSMB3 PSMB4 PSMB5 PSMB6 PSMB7 PSMC1 PSMC2 PSMC4 PSMC5 PSMC6 PSMD1 PSMD14 PSMD2 PSMD3 PSME1 PSME2 PSME3 PSME4 PTPA PTPN1 QSOX1 QSOX2 RAB11A RAB1A RAB1B RAB2A RAB2B RAB3A RAB4A RAB5B RAB6A RAB6B RACK1 RAD23A RAD23B RBX1 RCAN1 RER1 RNF103 RNF121 RNF139 RNF19A RNF5 ROMO1 RPN1 RPN2 RPTOR RYR1 RYR2 RYR3 S100B SAR1A SAR1B SCD SEC11A SEC11C SEC13 SEC22A SEC22B SEC22C SEC23A SEC23B SEC23IP SEC24B SEC31A SEC31B SEC61A1 SEC61A2 SEC61B SEC61G SEC62 SEC63 SEL1L SELENOF SELENOH SELENOK SELENOM SELENOO SELENOS SELENOT SELP SERINC3 SERP1 SERP2 SIL1 SKP1 SKP2 SNAP23 SNAP25 SNAP29 SNF8 SORCS1 SORCS2 SORCS3 SPCS1 SPCS2 SPCS3 SREBF1 SREBF2 SRP14 SRP19 SRP54 SRP68 SRP72 SRP9 SRPRA SSR1 SSR2 SSR3 SSR4 STAT1 STT3A STT3B STUB1 STX11 STX12 STX16 STX17 STX18 STX19 STX1A STX1B STX2 STX3 STX4 STX5 STX6 STX7 STX8 STXBP5 STXBP6 SURF4 SVIP SYS1 SYVN1 TAOK3 TBP TG THAP12 TMBIM6 TMED10 TMED2 TMED3 TMED5 TMED6 TMED8 TMX1 TMX2 TMX3 TMX4 TNFRSF10B TOR1A TP53 TPST1 TPST2 TPT1 TRAF2 TRAF6 TRAM1 TRAM1L1 TRAM2 TRAPPC1 TRAPPC10 TRAPPC11 TRAPPC12 TRAPPC13 TRAPPC2L TRAPPC3 TRAPPC3L TRAPPC4 TRAPPC5 TRAPPC6A TRAPPC6B TRAPPC9 TRIB3 TRIM13 TRIM21 TRPV4 TSG101 TUSC3 TXNDC12 TXNDC5 UBA1 UBE2D1 UBE2D2 UBE2D3 UBE2D4 UBE2E1 UBE2E2 UBE2E3 UBE2G1 UBE2G2 UBE2J1 UBE2J2 UBE2K UBE2N UBL4A UBQLN1 UBQLN2 UBQLN3 UBQLNL UBR1 UBR2 UBR3 UBR4 UBR5 UBR7 UBXN1 UBXN4 UBXN6 UBXN7 UCN2 UCN3 UFD1 UGGT1 UGGT2 ULK1 USE1 USO1 USP14 USP19 VAMP1 VAMP2 VAMP3 VAMP4 VAMP5 VAMP7 VAMP8 VAPB VCP VCPIP1 VIPAS39 VPS11 VPS16 VPS18 VPS28 VPS33A VPS36 VPS37A VPS37B VPS37C VPS39 VPS51 VPS52 VPS53 VPS54 VTI1A VTI1B WFS1 XBP1 XIAP YKT6 YOD1 YY1
